Source: Rummagene, which extracts columns of genes from supplementary tables. Genes are given as human symbols even where the study used another organism, and not in the table's order.

Genes (747): AAK1 ABCA2 ABHD17C ABHD3 ABR ACAA2 ACOX1 ACSL1 ACTB ADGRA2 ADI1 ADIPOR2 AGPS AIF1L AK3 AKAP19 AKAP6 AKR7A2 AKT1S1 AKT3 ALCAM ALDH6A1 AMOTL1 AMPD3 ANAPC7 ANK1 ANKRD50 ANTXR2 ANXA11 ANXA5 ANXA7 AP1M2 AP3M1 APBB2 ARFGEF2 ARFGEF3 ARFIP1 ARHGDIA ARHGEF3 ARHGEF4 ARIH1 ARL5A ARPP19 ASCC2 ASIC1 ASPA ATF7IP ATL3 ATMIN ATP6V0A2 ATP6V0E1 ATP6V1G1 ATP7A ATRX B3GALT1 B4GALNT3 B4GALT1 BICD1 BLOC1S6 BMP6 BMPR1A BMPR1B BPNT2 BRD4 BRWD1 BTBD10 C1GALT1 C1QL3 C1orf198 C2orf68 C3orf38 C3orf70 C4orf46 CACNA2D1 CACNB2 CACNB4 CAMTA2 CAPN6 CASK CBLN2 CBLN4 CCDC117 CCDC177 CCDC28A CCDC50 CCDC6 CCDC88A CCND2 CD164 CD276 CDC27 CDK13 CDK4 CDYL2 CEBPG CELSR3 CEP350 CERS2 CERT1 CGN CGRRF1 CHMP2B CHODL CHP1 CHSY1 CLIC5 CLOCK CMTM6 CNGA3 CNOT2 CNTN1 CNTNAP5 COBLL1 COL12A1 COPZ1 COTL1 CPNE5 CPT1A CREB3L2 CRTC3 CSDE1 CSNK1G2 CSTF2 CSTF3 CTNS CTSH CUL5 CWC22 CYLD DAB2 DCAF12L1 DCHS1 DCTN4 DCUN1D5 DDX6 DENR DEPTOR DHCR24 DIAPH1 DIAPH2 DICER1 DIP2B DIXDC1 DLGAP2 DMD DNER DONSON DPY19L1 DPYSL5 DUSP15 DUSP18 DUSP6 DYM DYNC1LI2 DYRK1A DYRK2 DZIP1 EBF1 ECPAS EDC3 EDEM1 EDNRB EEA1 EFCAB14 EFHD2 EGR1 EGR2 EIF3J ELAPOR2 ELK3 ELOC ELOVL5 EMD EML5 ENOX1 ENPP4 ENTPD5 EPB41L3 EPHA3 EPHX4 EPN2 ERF ERMP1 ERN1 ESRP1 ESYT2 ETF1 ETNK1 ETNK2 ETS1 ETV1 ETV3 EXTL2 EXTL3 EYA2 EYA3 F11R FAM107B FAM177A1 FAM199X FAM20B FAM219B FAM222B FAM53B FAM89A FAR1 FARP1 FBXL4 FBXO28 FBXO30 FEM1B FHIP1A FKBP15 FKBP1B FLOT2 FNDC10 FOXK2 FRMD4A FRMD4B FSD1 FSD1L FSTL3 FSTL4 FZD5 G3BP1 GABRA6 GALNT13 GALNT4 GAREM2 GAS1 GAS2 GCH1 GCN1 GDAP2 GGA1 GIT2 GJA9 GK5 GLI3 GLT8D1 GMCL1 GNAQ GOLM2 GOLT1B GPC4 GPM6B GPR22 GPR37 GPR50 GPR85 GRIA2 GRID1 GSS GUCD1 GZF1 HBP1 HDLBP HELZ HEPACAM HIPK1 HMGXB4 HOOK3 HRH1 HS1BP3 IAPP IGF2R IL11 INF2 ING1 INTU IPCEF1 IPO11 IQGAP1 IRF2BP2 IRGQ ISG20L2 IST1 ISY1-RAB43 ITGA11 ITPR3 ITPRIP JAKMIP1 JAKMIP3 JAM2 JAZF1 JPH1 KANK1 KATNBL1 KCNJ12 KCNK3 KCNK9 KCNQ5 KCNV1 KCTD8 KDELR2 KDM1B KIAA0408 KICS2 KIF21B KIF5A KLF13 KLF16 KLF6 KLHL24 KLHL42 KRAS KRR1 LAMC1 LARP1 LARP4B LCLAT1 LCOR LCP1 LHX2 LHX9 LIMA1 LIPE LITAF LMAN2L LMBRD2 LMF2 LMNB1 LPCAT2 LPCAT3 LPP LRFN1 LRIG1 LRP10 LRRC1 LRRC40 LRRC57 LRRC58 LRRC7 LRRC75A LYPD6 LZIC MACF1 MACROD2 MAGI2 MAGT1 MAP1B MAP3K3 MAP7 MAPK4 MAPK7 MAPRE1 MATCAP2 MATN2 MBLAC2 MCCC2 MCUR1 MDC1 MECOM MED26 METAP2 MGA MGAT4A MID1 MIGA1 MLLT1 MLLT3 MMD2 MMP16 MMP2 MORC4 MTMR12 MTMR3 MTMR6 MTPN MTX3 MYADM MYCBP MYH9 MYLIP MYNN MYO10 MYO5A MYO9B MYORG MYRIP MYZAP NAB1 NACC1 NAMPT NAPEPLD NAV1 NAV3 NCKIPSD NCOR2 NDFIP1 NDFIP2 NEDD4L NEFM NEK9 NEMP1 NEUROG3 NFIC NHSL2 NHSL3 NKAIN2 NPLOC4 NPTN NR3C2 NT5M NUDT3 NUDT4 NUFIP2 NUP58 NWD2 OGFOD3 OLFM3 ONECUT3 OSBP OSBPL11 OSBPL5 OSBPL6 OTUD1 OTUD3 P2RX7 P4HA1 P4HA2 PAG1 PALS1 PAPOLG PAQR8 PARP16 PBX3 PCARE PCDH8 PCSK6 PCYOX1 PDCD10 PDCD6 PDE2A PDGFA PDK2 PDXK PEA15 PEG3 PGRMC2 PHACTR2 PHC2 PHF6 PHLDB1 PI4K2B PIAS1 PID1 PIEZO2 PIK3C2A PITPNM3 PJA2 PLAGL2 PLCXD3 PLEKHA6 PLEKHF2 PLEKHM3 PLIN3 PLOD2 PNN POC1B-GALNT4 PODXL POFUT3 POGK POLR3G POTEI PPM1A PPM1F PPM1L PPP1R13L PPP2R5E PPP4R1 PRICKLE2 PRKAA2 PRKAG2 PRKG1 PRLR PRPF40A PRR14L PRRC1 PSMB5 PSMD5 PTBP2 PTBP3 PTER PTPN1 PTPN12 QDPR QRICH1 RAB10 RAB14 RAB27A RAB2A RAB34 RAB43 RAB9B RAD17 RAF1 RALA RALGDS RALGPS1 RALGPS2 RANBP10 RAP2A RAP2B RAPGEF1 RASAL2 RASGEF1A RASL10B RAVER1 RBM20 RBM33 RBMS1 REEP1 RELA RFFL RFX1 RFX3 RGS9 RHBDL3 RHOG RHOQ RHOU RICTOR RIMBP2 RNF11 RNF213 RNF216 RNF217 ROCK1 ROCK2 RPIA RRBP1 RSRC2 RTCB RUBCN RUFY2 RYK RYR1 SAMD4B SAP30L SART3 SASH1 SCAMP2 SCD SCML4 SCN4B SCN7A SDAD1 SDC2 SDCBP SDK1 SEC61A2 SEC62 SELENOI SEMA4F SEMA6C SERINC2 SERTAD3 SERTAD4 SETBP1 SGCD SGIP1 SGSM2 SH2B3 SH3BP5L SHROOM3 SIGMAR1 SIX4 SKIC3 SLAIN2 SLBP SLC15A4 SLC16A13 SLC16A14 SLC19A2 SLC1A4 SLC25A20 SLC25A25 SLC27A1 SLC31A2 SLC35F5 SLC39A9 SLC41A2 SLC44A5 SLC48A1 SLC50A1 SLC6A5 SLC71A1 SLC71A2 SLC7A8 SLC9A6 SLITRK6 SLK SLMAP SMARCAD1 SMARCC1 SMCHD1 SNCAIP SNIP1 SNRPB2 SNX13 SNX30 SNX6 SNX9 SOCS3 SORD SOX12 SP3 SPAG9 SPECC1L SPOCK1 SPOPL SPRED2 SPRY1 SREK1IP1 SSH3 STAG2 STAT3 STEAP2 STK4 STOM STON2 STRN3 STT3A SUCLG2 SUGT1 SUSD6 SYT11 TACC1 TACC2 TAFA2 TANC2 TARBP1 TBC1D13 TBC1D14 TBC1D5 TCF20 TCTA TDRP TENT4B TEX261 THAP2 THEM6 THOP1 THSD7B THUMPD3 TIA1 TIPRL TLL1 TLL2 TMCC3 TMED1 TMED7 TMED8 TMEM109 TMEM129 TMEM134 TMEM168 TMEM178B TMEM181 TMEM184B TMEM198 TMEM248 TMEM263 TMEM267 TMEM41A TNKS TOB2 TOR1AIP2 TOR3A TOX TPP2 TPST2 TRABD TRIM2 TRIM45 TRIM71 TRIM9 TRPS1 TSHZ2 TSPOAP1 TTC3 TTL TUB TUBG1 TXLNA TXNDC5 UACA UBA6 UBE2B UBE2O UBE2V2 UBL3 UBOX5 UBR3 UBXN2A UGGT1 UNC119B USF3 USP14 USP2 USP24 USP37 USP48 VAMP3 VAT1 VCF1 VDAC2 VDAC3 VDR VGLL4 VPS13A VPS37B VSNL1 WAPL WDFY1 WIPF1 WIPF3 WWC3 XKR4 XKR6 XYLT1 YOD1 YTHDF1 ZBED4 ZBTB16 ZBTB5 ZBTB7C ZCCHC14 ZDHHC14 ZDHHC17 ZDHHC20 ZDHHC7 ZDHHC8 ZEB1 ZFP3 ZKSCAN4 ZNF287 ZNF292 ZNF362 ZNF503 ZNF507 ZNF706 ZNRF3 ZXDA ZXDB ZXDC
Column: 41467_2019_8390_MOESM9_ESM.xlsx-Sheet1-Unnamed_0
Caption: and that this was mediated by its downregulation of the chromatin repressors BMI1 and SUZ1215,1**6**  Supplementary Data 6

Genes (589): ABCA1 ABCB9 ABHD5 ABL2 ACOT11 ACTA2 ACVR2A ADAM10 ADAM19 ADAMTS10 ADCY3 ADCY6 ADGRA3 ADGRD1 ADGRG6 ADORA2B AFAP1 AK2 ALDH1L2 ALDH4A1 AMMECR1L ANK2 AP5M1 APBA2 APPBP2 ARF3 ARFGEF1 ARHGEF11 ARID1B ARID2 ARMC8 ARRDC4 ARX ASAP1 ATP10B ATP2B1 ATP5MC3 ATP8A1 ATXN10 B3GNT7 BAK1 BCL3 BEND4 BEX3 BHLHE41 BLTP1 BMPR2 BRPF3 BRSK1 BRSK2 BTG2 BZW1 C10orf53 C19orf81 C1orf21 C1orf52 C2CD2 CA10 CA12 CABP1 CACNA1A CACNA2D3 CACNG2 CACYBP CAND1 CAPN7 CASP8 CBFA2T3 CCDC120 CCDC149 CCDC28B CCDC71 CCDC88C CCDC92 CCM2 CCN4 CCNG1 CCNJ CCNK CDH5 CDIP1 CDS1 CDS2 CECR2 CEMIP CEP135 CISD2 CITED2 CKAP4 CLCN3 CLCN5 CLPP CLSTN2 CNNM2 CNOT1 CNTN2 COL11A2 COL21A1 COL27A1 COLGALT2 CORO1C CPEB4 CPNE2 CSF1 CSRNP1 CSRP2 CTH DCC DCP2 DCPH1 DCUN1D4 DCX DDB1 DDHD1 DEPDC1B DGKE DGKI DKK2 DLGAP3 DLK1 DLL4 DMBX1 DNAJC13 DOCK11 DROSHA DST DTX1 DTX4 DYNLL2 E2F3 E2F7 EBF4 EDAR EDEM3 EDRF1 EEIG1 EEPD1 EGR3 EHD3 EHF EIF2S2 EIF5 ELAVL2 ELMO1 ELP6 EML1 ENAH EPB41 EPB41L1 EPB41L4A EPHB2 FAM133B FAM184A FAM193B FAM222A FBLN5 FBXL20 FGD6 FGF14 FIGN FKBP14 FLRT3 FNDC4 FOSB FOXN4 FOXP2 FRYL FUBP1 FUBP3 FZD3 G6PC3 GAB1 GALNT3 GALNT5 GALNT7 GATA6 GATAD2A GCC2 GCNT2 GDF6 GFPT2 GHR GLRA2 GMPS GNG12 GOLGA6L10 GOLM1 GORASP1 GPAM GPATCH2L GPR135 GPR174 GPR75 GRB2 GREM1 GRIN2B GRIN2D GSPT1 GSPT2 GTF2A2 HAO1 HAPLN1 HBEGF HCN4 HECTD1 HGF HIP1 HLX HMGB3 HNF4G HNRNPF HOXA10 HOXA5 HOXB8 HOXC6 HSPD1 HUNK HYCC1 ID3 IGSF3 IKZF2 IKZF5 ING5 INO80D INSR IPO7 IRS1 IRS4 ITGA2 ITPKC ITSN2 JMJD1C KAT7 KBTBD11 KBTBD8 KCMF1 KCNA4 KCND3 KCNMB4 KCNN3 KCTD16 KDM3A KIAA0232 KIF3A KIRREL1 KITLG KLF3 KLHDC8A KLHL31 KMT2C KPNA3 KPNA5 KPNA6 KSR1 LASP1 LDLR LEP LHX1 LIFR LIMK1 LIN7C LOX LPCAT1 LRATD2 LRRFIP1 LSM12 LYPD3 MAGI3 MAN2A2 MANEAL MAP2K7 MAP3K4 MAPK6 MAPK8IP3 MAPKAPK3 MARCKS MATN3 MBD5 MBTD1 MCF2L MDFI MDM4 MDN1 MED13 MED13L MEIS2 MEPCE MET MFHAS1 MGAT1 MICU3 MIEF1 MIER2 MKNK2 MLLT10 MMD MOB1B MOSMO MOSPD3 MPP2 MPPED2 MSANTD3-TMEFF1 MSL1 MTSS2 MTURN MUC19 MVB12B MYT1 N4BP1 NAA50 NALF2 NBEAL1 NCAM1 NCAN NCBP3 NCOA7 NCS1 NDUFS4 NEBL NEDD4 NEMP2 NEO1 NEURL4 NEUROD6 NFAT5 NFE2L2 NGFR NHS NIPAL4 NKX3-2 NLN NPEPPS NPTX1 NPTXR NR1D2 NR2F2 NR2F6 NRARP NRBF2 NRK NRP2 NT5C1A NTN1 NUS1 NXF1 OAF ONECUT2 ORC5 OSBPL10 OTULIN OTX2 P2RY2 PAIP2 PAIP2B PANK1 PARD6B PAX6 PAX9 PCDH9 PCGF3 PCNX1 PDE8B PDGFRA PDHX PDIA5 PDPK1 PDS5B PEAK1 PEDS1 PEDS1-UBE2V1 PEG10 PELI2 PELI3 PFKM PGAP1 PGM2L1 PHGDH PHLPP2 PKIA PKIB PLAA PLAG1 PLCE1 PLCL2 PLEKHH2 PLPP3 PLPPR1 PLPPR5 PNISR PNRC2 POGLUT1 POGZ POM121C POU2F3 PPARG PPFIA2 PPIF PPIG PPME1 PPP1CC PPP4C PRICKLE1 PRKX PRMT8 PRPF19 PRR12 PSEN1 PTCHD1 PTGDR PTGER3 PTPRT RAB11FIP1 RAB20 RAB33B RAB39B RALGAPA2 RARA RASA2 RBPMS2 RELN RESF1 RGL2 RGPD4 RGPD6 RGS17 RIPOR2 RNGTT RNPEPL1 ROR1 RPL36A-HNRNPH2 RPN1 RPS6KA5 RSPO3 RUFY3 RUNX1 SALL4 SAMD10 SAR1A SATB2 SCAI SCN3B SEC22A SEC24A SEC61A1 SEMA7A SERTAD2 SFRP1 SGMS1 SGPP1 SH2D3C SH3BGRL2 SH3RF1 SHE SHISA6 SHOC2 SKOR1 SLC24A4 SLC25A16 SLC30A7 SLC35F1 SLC35F3 SLC38A4 SLC39A11 SLC5A3 SLC7A11 SLIT2 SLITRK3 SMAD2 SMAD5 SMAD9 SMG1 SMIM14 SMPD3 SNAI1 SNAP25 SNX12 SOCS5 SOWAHA SOX7 SPATA2 SPTBN1 SRGAP2 SRL SRSF1 SRSF9 SS18L1 ST6GALNAC3 ST8SIA4 STAB2 STAG1 STIM2 STK24 STK32B STK39 STRN4 SUCO SYDE1 SYNRG SYT2 TAL1 TAOK1 TBC1D22B TBC1D4 TCEANC2 TCIM TGFBR1 TGFBR3 TGOLN2 THAP1 THOC1 TLK2 TLNRD1 TMBIM6 TMCC1 TMEFF1 TMEM120B TMEM123 TMEM132E TMEM151B TMEM167A TMEM170A TMEM25 TMEM266 TMEM64 TMSB10 TNPO1 TNR TNRC18 TRAPPC8 TRERF1 TRIM23 TRIP4 TRMT2A TRPV3 TSC1 TSTD2 TTC39A TXLNG UAP1 UBE2E2 UBE2E3 UBE2N UBE2NL UBE2V1 UBR1 UBR5 UBXN7 ULK1 UNC13C UNC80 UNKL UPF1 URGCP USP42 USP49 UST VAV3 VEGFC VWC2L WASHC4 WDFY2 WDR7 WDTC1 WEE1 WNK1 WNK3 WNT3A WSB1 XPR1 YPEL2 YPEL3 YWHAB ZBTB42 ZC3H12B ZC3H12C ZFHX3 ZFHX4 ZFP36L1 ZHX1 ZKSCAN2 ZMYM4 ZNF395 ZNF462 ZNF618 ZNF638 ZNF704 ZNF800 ZNF827 ZZZ3
Column: 41467_2019_8390_MOESM9_ESM.xlsx-Sheet1-Unnamed_1
Caption: and that this was mediated by its downregulation of the chromatin repressors BMI1 and SUZ1215,1**6**  Supplementary Data 6

Genes (708): AACS ABCG4 ABHD13 ABHD17A ABHD6 ABTB1 ACSL6 ACTN2 ACVR1 ADCY9 ADGRB3 ADO ADRB1 AGGF1 AGO4 AHCYL2 AHNAK2 AIFM2 AJUBA AKAP10 ALDH1A2 ALPK3 ALX4 ANGPTL2 ANKRD12 ANKRD28 ANKRD33B ANKRD44 ANO4 ANO8 AQP2 ARHGAP44 ARHGAP5 ARHGEF18 ARID4B ARK2N ARMC1 ASH1L ASPH ASPNAT ATG14 ATG7 ATP10A ATP1B1 ATP2B2 ATXN1 ATXN1L ATXN7 AZIN1 B3GALNT2 B3GALT2 B4GALT5 BACH1 BAG4 BAIAP2L1 BAZ1A BAZ2A BCAP31 BCL11B BDP1 BICRAL BLZF1 BMP7 BNIP2 BNIP3L BRD1 C2CD4C C6orf47 CACFD1 CACNA1C CACNA1D CACNA1G CACNA1H CACNA1I CADPS2 CALCOCO1 CALM3 CALN1 CAMK2A CAMKK2 CBARP CBFA2T2 CCDC167 CCNG2 CCNI CCT6A CCZ1 CCZ1B CD69 CDC37L1 CDC42 CDC42EP2 CDCA7L CDH12 CDK19 CELF2 CEND1 CEP63 CEP85L CERK CHD7 CHD9 CHGA CHIC2 CHM CHORDC1 CHRM2 CHST10 CILK1 CLASP2 CLDN11 CLEC16A CLGN CNN2 CNOT6L CNST COL19A1 COL5A1 COPS2 CPSF6 CREB5 CSE1L CSMD1 CSMD3 CSNK1A1 CSNK1G3 CTSF CTTNBP2 CTTNBP2NL CUL3 CXCL12 CXXC4 CYB5R4 CYSRT1 CYYR1 DAAM1 DAG1 DBN1 DCAF8 DCBLD2 DCDC2 DCHS2 DCLK2 DDX3X DENND1A DENND4B DESI1 DEXI DFFB DGKG DIP2C DIPK2A DMRT3 DNAJB5 DNAL1 DNMT3A DOK6 DPP8 DSCAML1 DSP DSTYK DTX2 DUS2 DUSP1 DUSP10 DUSP4 DUSP8 DVL2 EBAG9 EDIL3 EFEMP2 EFNA3 EGFR EHBP1L1 EIF1 EIF2S3 EIF4G2 ELAVL3 ELOVL1 ELOVL2 EMCN EML3 EMSY ENHO EPC2 EPHA5 EPHA8 EPS8 ERBB4 ERBIN ESRRA ESRRG ETFB EVX2 FAHD2A FAM117B FAM167A FAM168A FAM184B FAM20C FAM221B FAM3C FAM76B FAM81A FAT3 FBN2 FBXL17 FBXO32 FBXO41 FGB FGD4 FGF11 FHIP2B FHL3 FITM2 FKBP1A FKBP1C FKBP4 FLI1 FMNL2 FNDC5 FNIP1 FNIP2 FOXK1 FOXP1 FRS2 FRY FURIN FXYD6 GABBR2 GABRA1 GAN GBP2 GCA GINS2 GIPC1 GLIS2 GLRA3 GNAT1 GOLGA3 GORASP2 GPATCH8 GPCPD1 GPD2 GPR137B GPR137C GPR158 GPR180 GPR26 GPR88 GPRC5A GRAMD2B GRAMD4 GREB1 GREM2 GRIA1 GRIN2A GRIP1 GRM2 GRM7 GTPBP10 GUCY1A2 HACL2 HCFC2 HCN2 HCRT HDX HECW2 HERC3 HERPUD2 HEY2 HIP1R HK3 HLTF HMBOX1 HMGN3 HNRNPA3 HNRNPDL HNRNPU HOXC4 HOXC8 HOXD10 HOXD12 HSPE1-MOB4 HYPK IBTK IDH1 IFT20 IFT56 IGFBP5 IKZF4 IMPA2 INAFM1 ING2 INPP5A INSL5 INSYN2B INTS2 IRS2 ITGA9 ITPRID2 JADE2 JAKMIP2 JMY JPH2 KAT2B KCNA2 KCNAB3 KCNB1 KCNC1 KCNC3 KCND1 KCND2 KCNMB2 KDM2A KDM4A KDM5B KIF3B KISS1 KIT KLF11 KLF12 KLF2 KLHL15 KLHL3 KRT1 LAPTM4B LATS2 LBX1 LDLRAD4 LEMD2 LGI3 LHFPL2 LINGO2 LMBR1L LONRF3 LRATD1 LRCH1 LRP12 LRRC10B LRRC20 LRRC4 LRRN3 LURAP1L LUZP1 LUZP2 MAF MAFK MAML1 MAP3K1 MAP3K20 MAP4K2 MAPK1IP1L MAPKAPK2 MARK3 MBD2 MBD6 MBNL2 MBTPS2 MED1 MEGF9 METTL9 MGAT5B MGLL MGRN1 MIA3 MIMS2 MKRN2 MLXIP MOB4 MPP1 MRGBP MSANTD2 MSRB3 MTA3 MTMR4 MTUS2 MXD1 MYBPC3 MYO1B MYO1D MYO1F NAA25 NAB2 NAT10 NBEA NCK1 NCKAP5 NCLN NCOA3 NECAB3 NECAP1 NECTIN1 NEFH NEUROD2 NEUROD4 NFATC2 NFYB NHERF2 NIPA1 NIPAL1 NKAIN1 NKAPD1 NKPD1 NOTCH1 NOVA2 NPC1 NRG1 NRG2 NRG3 NRXN3 NSF NSG1 NUCKS1 NUDCD3 NUTF2 OPCML OSBPL8 OSGEP OTUD7A OTUD7B OXR1 PAIP1 PAK3 PALM2AKAP2 PANX2 PAPLN PAQR3 PAXBP1 PCMTD1 PDCD6IP PDCL PDE1B PDS5A PEX3 PGP PHACTR4 PHF20 PHF3 PHLDB2 PHTF2 PIAS2 PIAS4 PIK3R3 PIP4K2C PIP4P2 PIP5KL1 PKDCC PKN2 PLA2G15 PLCB1 PLEKHA5 PLEKHA7 PLEKHB2 PLEKHG3 PLEKHO2 PLPPR4 PLXDC2 POLR2C POU6F2 PPARGC1A PPP1CB PPP1R14B PPP1R16B PPP1R37 PPP2R5C PPP4R3A PPP5C PPP6C PRADC1 PRDM1 PRKAA1 PRKAB1 PRKAB2 PRKAR2B PRKD3 PRPF38B PRR16 PRRT4 PTCHD4 PTGES2 PTP4A3 PTPN2 PTPN4 PTRH2 PWWP2A PYGO1 RAB11B RAB9A RAC1 RALBP1 RANBP2 RANBP9 RAPGEF5 RASGRF1 RBM27 RBM41 RBPJ RCC1 RCN3 RCOR2 RELL2 REPS2 REXO1 RFX7 RGS7BP RIC1 RIMKLB RIMS4 RMND5A RNF10 RNF150 RNF152 RNF157 RNF180 RNF39 RNF4 RPL15 RPL37 SASH3 SBNO1 SCN1B SCN2A SCN8A SCRT1 SCRT2 SDR39U1 SELENOT SETD1B SETD7 SEZ6L2 SFXN1 SFXN5 SGCG SGPL1 SGTB SH3BP5 SH3PXD2B SHANK2 SHC3 SHISA9 SHOX SHROOM2 SIK2 SIPA1L2 SIRT6 SLAMF9 SLC12A2 SLC12A5 SLC12A6 SLC17A6 SLC1A5 SLC24A2 SLC24A3 SLC25A51 SLC35A4 SLC35E2B SLC44A1 SLC45A3 SLC46A3 SLC5A7 SLC67A1 SLC6A15 SLC6A17 SLC6A8 SLC6A9 SLX4 SMARCA5 SMC6 SMURF1 SNAP91 SNN SNRK SNX25 SNX27 SOX6 SP4 SPATS2 SPHK2 SPMIP4 SPOCK2 SPRY3 SPTBN4 SRC SRPRA SSBP2 SSBP3 SSR1 SSX2IP ST13 ST18 ST3GAL3 ST6GAL2 STK11 STK38 STRBP STT3B STX17 STX1B STYX SUGP2 SWT1 SYN3 SYNCRIP SYNDIG1 SYNJ1 SYT7 TADA2B TAF12 TAFA5 TBC1D12 TBC1D19 TBR1 TBX15 TBX3 TCF12 TDRD7 TECPR2 TEF TENT4A TESK2 TEX2 TEX44 TFAP2A TFAP2C THBS4 THNSL1 TLCD4 TMC7 TMEM125 TMEM132B TMEM184A TMEM229B TMEM252 TMEM33 TMEM50B TMF1 TNC TOP1 TOR1B TOX3 TPBGL TPCN1 TRIM33 TRIM67 TRIP12 TRMT6 TRMT9B TRPC3 TRPC4 TRPM3 TSC22D2 TSLIG3A TSNAX TSPAN33 TSSK6 TULP4 TUT1 UBE2G1 UBE2G2 UBE2H UBE2K UBE2Z UBE3C UBTD2 UBXN4 UGCG UNC79 UPF2 USF2 USP28 USP30 USP36 USP38 USP45 VAX1 VMA21 VPS37A VWA5B2 WIF1 WNT2B WNT7A WWC1 WWP2 XRN1 XRRA1 YBX1 YBX3 YTHDC1 ZBTB21 ZBTB4 ZBTB47 ZC3H3 ZC3H6 ZCCHC2 ZDHHC21 ZDHHC5 ZFYVE16 ZMAT4 ZMYND11 ZNF385B ZNF496 ZNF516 ZNF710 ZNF76 ZNF804A ZNF804B ZZEF1
Column: 41467_2019_8390_MOESM9_ESM.xlsx-Sheet1-Unnamed_2
Caption: and that this was mediated by its downregulation of the chromatin repressors BMI1 and SUZ1215,1**6**  Supplementary Data 6

Genes (120): AFF3 AFF4 AGFG1 AGRN AK4 AKIRIN1 ALG9 ANKFY1 BACE1 BAHD1 BAZ2B BICC1 BMP3 BRWD3 CADM1 CAPZA1 CASC3 CBFB CBX5 CDC6 CDK18 CDON CDR2L CNN3 CNOT7 CREB1 CREBRF CRTC1 DNAAF9 DPY19L3 DTNA EBF3 ECE1 ELL2 ERC2 EYA1 EYA4 FBRSL1 FOXQ1 GABRB1 GGA2 GLTP GNS HIPK3 HOXA13 IFFO2 IPMK KCNJ6 KCNK10 KCNK2 LANCL3 LIN28B LONRF1 LRP6 LYSMD3 MAPK14 MDGA1 MED12L MICAL2 MIPOL1 MN1 MYH10 NAV2 NEK6 NEURL1B NOL4 NR5A2 PALM2AKAP2 PAPPA PAPSS2 PDE3B PDE7B PLEKHH1 PRKD1 PTGR3 PTPN9 PURA RAB4A RAD54L2 RAP1B RAPGEF2 RERE RLIM RNF144A RO60 RSBN1L RXRA SAMD12 SEMA6A SEMA6D SFXN2 SHH SLC10A7 SLC16A1 SLC7A14 SNX18 SOS1 SP2 SPINDOC SPRY2 SREK1 STIMATE STOX2 SURF4 TBC1D9B TET1 TFDP2 TIAL1 TMEM229A TPD52L2 UGT8 VANGL1 VANGL2 VAT1L WIPF2 ZBTB39 ZCCHC24 ZMAT3 ZNF608 ZNF652
Column: 41467_2019_8390_MOESM9_ESM.xlsx-Sheet1-Unnamed_3
Caption: and that this was mediated by its downregulation of the chromatin repressors BMI1 and SUZ1215,1**6**  Supplementary Data 6

Genes (153): ABHD2 ADAM23 AGO1 AHCYL1 AHR AIDA AKT2 AMER2 AMMECR1 ANKRD13A ANKRD52 AP1G1 ARF6 ARK2C ATP11A ATPAF1 BACH2 BCL2L11 BSN BTAF1 C21orf91 CADM2 CAPN2 CASTOR2 CDC42BPA CFL2 CHD1 CNTN3 CPNE8 CUL4A DCUN1D3 DESI2 DHX40 DMXL1 DNAJB12 EML6 ENTPD7 EPHA7 FAM135B FBXL7 FMC1-LUC7L2 FNBP1L FRRS1L FSTL1 FZD8 GALNT1 GIGYF1 GJC1 GLCE GRID2 HLF HOXD11 HTR2C ICMT IDE JADE1 KANK4 KCNH1 KCTD12 KIAA1671 KIAA1958 KLHL17 KLHL28 LEMD3 LIMCH1 LUC7L2 MAP2K4 MAPK10 MARK1 MEF2A MINAR1 MITF MPC1 MTF1 MYO1C NBEAL2 NEGR1 NEUROD1 NFASC NFIX NLGN4X NR3C1 NRP1 OGFRL1 OSBP2 OSBPL3 OTUD4 OXSR1 PARP8 PCGF5 PDE4A PDE4D PDE7A PDZD2 PITPNA PLD5 PLXNA2 PLXNA3 PLXNB2 PMEPA1 PPARGC1B PPP1R9A PPP6R2 PPTC7 PROX1 PTBP1 PTPRD PURB QSER1 RAB11A RAP2C RASSF8 RAVER2 RBM24 RBMS3 RRAGD RRM2B RWDD4 RYR2 RYR3 SAR1B SBK1 SERP1 SESTD1 SFMBT2 SHISAL1 SLC30A4 SLC35A1 SLC43A2 SLC4A7 SRGAP3 SRSF6 STRN SUB1 TBC1D1 TJP1 TMEM87B TRAM2 TSN TTC9 ULK2 XKR7 XPO4 YIPF6 ZBTB18 ZBTB20 ZBTB7A ZBTB7B ZDHHC3 ZFPM2 ZNF148 ZNF449 ZNF654
Column: 41467_2019_8390_MOESM9_ESM.xlsx-Sheet1-Unnamed_4
Caption: and that this was mediated by its downregulation of the chromatin repressors BMI1 and SUZ1215,1**6**  Supplementary Data 6

Genes (128): ACVR1C ADAMTS5 ADCY2 AGPAT3 AMD1 BBX BCORL1 BLOC1S5 BMP2K CA7 CABLES2 CCDC85C CCNY CD2AP CPD CPEB3 CRKL CSDC2 DAB2IP DCUN1D1 DENND5B DIRAS1 DIRAS2 DNAJB1 DUSP5 EFNA2 EFNB2 EFR3A ELFN2 ELOVL6 ERG FBXO33 FBXW7 FOXN3 FOXP4 FRMPD3 FUT9 GAREM1 GFPT1 GRIK3 GRM5 GSK3B H3-3B H3-5 HEG1 HIVEP3 HYCC2 IGLON5 IKZF1 ITGA5 ITGA8 KCNA1 KDM7A KMT2A KPNB1 LBH LCOR LZTS3 MED14 MEGF11 MIER3 MSI1 MSI2 NAA15 NABP1 NCOA1 NDST1 NETO1 NF1 NOVA1 NREP NRXN1 OSER1 PDE3A PITPNM2 PLK2 PPM1E PPP4R2 PTPN5 PXN RCAN2 RETREG3 RGS6 RIMS3 RNF141 RNF38 RORA RPGRIP1L RREB1 SCN1A SERBP1 SIK1 SIPA1L3 SLC16A10 SLC22A23 SLC39A13 SLC6A1 SLC6A6 SLC8A1 SLC9A7 SMURF2 SOCS6 SORL1 SOX11 SPTY2D1 SRPK2 SS18 STK40 SV2A SYT1 SZRD1 TCF4 TMED5 TMEM170B TMX1 TNIK TNRC6B TTC28 UBE2F UBN2 USP46 VASH2 WBP1L ZBTB34 ZBTB37 ZNF280C ZNF385A ZNF385D
Column: 41467_2019_8390_MOESM9_ESM.xlsx-Sheet1-Unnamed_5
Caption: and that this was mediated by its downregulation of the chromatin repressors BMI1 and SUZ1215,1**6**  Supplementary Data 6

Genes (42): AGO2 AGO3 ARB2A C11orf87 CDH11 CHIC1 CHST1 CTDSP2 CTDSPL DCP1A DDI2 DENND11 E2F6 EN2 FAM78A GNA13 GPRIN3 GXYLT1 HIC1 JAG1 KCNJ3 KLF4 LMTK2 MAN2A1 MBOAT2 MTDH NFIA NFIB NXT2 PDE10A PIK3CA PTGFRN QKI SP1 SPTLC2 STAC STK35 TEAD1 THRB TRAF3 UBE2W ZFP36L2
Column: 41467_2019_8390_MOESM9_ESM.xlsx-Sheet1-Unnamed_6
Caption: and that this was mediated by its downregulation of the chromatin repressors BMI1 and SUZ1215,1**6**  Supplementary Data 6

Genes (107): ARID5B ASXL1 ATF2 AURKB BCL6 BRMS1 BRMS1L CBX8 CHD4 CREBBP CTCF CTNNB1 CTR9 DAXX DCAF1 DMAP1 DNMT1 DNMT3B EED EHMT1 EHMT2 EID1 EP300 EPC1 EZH1 FLCN FOXP3 GATA3 GFI1 GFI1B H1-2 H1-3 H1-4 H1-5 HCFC1 HDAC1 HDAC10 HDAC2 HDAC3 HDAC7 HDAC8 HDAC9 HMGA2 HNF1A HOPX HSF4 IL1B JARID2 KDM2B KDM5C KMT5A LEF1 MBD3 MEN1 MTA2 NCOR1 NELFA NELFE NOC2L NSD2 PAF1 PCGF2 PER1 PER2 PHF19 PHF21A PRDM13 PRDM14 PRDM5 PRMT5 PRMT6 RBBP7 REST RNF168 RNF2 RNF8 RTF1 SAP130 SAP30 SATB1 SETDB1 SIN3A SIN3B SIRT2 SIRT7 SMAD4 SMARCA4 SMYD2 SNAI2 SNCA SNW1 SPI1 SREBF1 SUDS3 SUV39H1 SUV39H2 TAF7 TBL1X TCF21 TGFB1 TP53 TRIM37 UHRF1 USP3 VEGFA XBP1 ZNHIT1
Column: 41467_2019_8390_MOESM9_ESM.xlsx-Sheet1-Unnamed_7
Caption: and that this was mediated by its downregulation of the chromatin repressors BMI1 and SUZ1215,1**6**  Supplementary Data 6

Genes (12): CDC73 ELK4 HDAC4 HDAC5 KDM5A LPIN1 MECP2 MTF2 MYB RCOR1 SIRT1 YEATS2
Column: 41467_2019_8390_MOESM9_ESM.xlsx-Sheet1-Unnamed_8
Caption: and that this was mediated by its downregulation of the chromatin repressors BMI1 and SUZ1215,1**6**  Supplementary Data 6

Genes (7): BMI1 COMMD3-BMI1 GATA2 MYOCD NSD1 PHB1 SUZ12
Column: 41467_2019_8390_MOESM9_ESM.xlsx-Sheet1-Unnamed_9
Caption: and that this was mediated by its downregulation of the chromatin repressors BMI1 and SUZ1215,1**6**  Supplementary Data 6

Genes (12): BCOR CTBP1 DR1 JDP2 KAT5 KDM1A NR1H4 PAX5 SKI TBL1XR1 TWIST1 ZNF45
Column: 41467_2019_8390_MOESM9_ESM.xlsx-Sheet1-Unnamed_10
Caption: and that this was mediated by its downregulation of the chromatin repressors BMI1 and SUZ1215,1**6**  Supplementary Data 6

Paper: PMC6347618 (part 2 of 2)
